Paper: PMC9071913
Source: Rummagene, which extracts columns of genes from supplementary tables. Genes are given as human symbols even where the study used another organism, and not in the table's order.

Column: SCI2022-2236250.nxml--Gene
Caption: of GAPDH using the 2-ΔΔCt method. Primer sequences of target genes are detailed in **Table 1**  Primers sequence for real-time RT-PCRRUNX2ALPBSPDSPPDMP1OCNGAPDH
Genes (6): RUNX2, GAPDH, DSPP, DMP1, IBSP, BGLAP
